Paper: PMC4786330
Gene lists read by software from the paper's tables and supplementary files (Rummagene). Names were converted to human gene symbols, whatever the organism studied; row order is not kept.

Column: pone.0150944.s003.xls-Sheet1-Unnamed_4
Caption: known to cause splice defects were also removed during filtering (see S1 Table and **S2 Table**)  All potentially causative rare coding variants identified in proband.For a description of column headers, please refer to S1 Table.(XLS)  Click here for additional data file
Genes (80): GIGYF1, CCDC88B, EXOC6, NRROS, IZUMO3, ZRANB1, CCDC180, XXYLT1, ZNF792, ARL3, RPUSD1, CHPF2, IK, CFAP45, MYRFL, MICA, MBTPS1, UBQLN4, RBM23, TPTE, SRA1, CYP2A6, MRPL42, SPICE1, MACF1, KCNJ12, MRPS34, KMT2C, ZDHHC5, TMEM218, CHD3, ARMH3, FHIP2B, PTPRF, POU4F2, FAT2, CBX4, GRAMD1B, ATP5F1B, GPRIN1, SDHAF3, DCHS1, NOX4, SRSF4, ADD3, GRIN3A, FOXD2, SCIN, MND1, RP1L1, AFAP1L2, HMGXB3, DAPK1, BCL6B, ZFYVE9, LRRC49, ATF7IP2, INPP5F, NCKAP5, GPRIN2, SAAL1, FASTKD3, SYT8, ZKSCAN3, PLD1, MTUS1, C15orf61, RARRES2, PPL, SNAPC4, VPS9D1, PARS2, LZTR1, SIN3B, PDE4DIP, C6orf132, TMEM229A, PGM2, TMEM37, PSORS1C1

Column: pone.0150944.s002.xls-All_variants-Symbol
Caption: intronic variants not known to cause splice defects were also removed during filtering (see **S1 Table**)  Description of data columns found in S3 Table.(XLS)  Click here for additional data file
Genes (1307): FKBP8, COL12A1, ACOT4, ALPK2, PRR7, CFAP96, WDR20, APOA4, SETD2, IRX4, CORIN, PPIG, KCNE1, TSPAN16, DNHD1, EHMT1, ZNF440, POP1, SNAPC4, PIGN, HAUS8, LOC102724197, MTUS1, FRMPD3, SPRR2E, HAVCR1, DNAAF2, MUC13, FBRS, MEN1, HLA-DQA1, GIPC3, VCX, CAPN3, CCDC89, TAF4, ZNF792, ART5, USP37, DMXL1, IVL, OR2T35, PFN4, C16orf96, SLC5A4, CYP21A2, PTPRQ, LRRC19, SNX9, CIC, PITPNM2, IRF2BPL, CCNK, PMS1, NUP98, LZTR1, ANGPTL8, TDRD12, C5, SRSF4, CDK16, CCDC60, TREH, ADAP1, RPUSD1, FHOD3, U2AF2, BTNL2, MS4A2, GDF15, ST3GAL2, CMIP, CKAP2L, OR7E24, CTBS, AMOTL1, DCHS1, CPQ, ZNF275, BAIAP2L2, CENPQ, CHRNA3, FLNB, CNTN4, ADGRE3, AATF, RARRES2, TGS1, ZBED2, MYBBP1A, KIF1B, ZNF135, TTC39A, AFG1L, PKDCC, C6, SETX, HNRNPA0, TARBP1, TRIM61, CNTN6, PURG, XIRP2, SETBP1, NDST2, MUC12, IARS1, TNXB, ASPN, ZNF804A, DACH1, C6orf132, OGFR, CEL, SDSL, SYNE2, LIPG, MROH9, GPR88, ZNF7, LTBP4, LRP1B, ARIH1, WNK1, CIDEC, ARID3B, URI1, KRTAP10-7, USP19, ANKLE1, KRTAP2-4, RHBG, MRPS11, ABCD1, CREB3L1, SLC38A11, TIAM2, CPTP, VSIG10L, ZNF620, FOXD1, APBB2, CYP1A1, CFAP57, DACT2, RBBP6, SART1, KLC1, CRHR1, PCDH7, TRIM22, TDRD6, CARD16, ZNF816, LDAH, KANSL1, PIMREG, POM121, AJUBA, GRAMD1B, SGO2, HCN2, RGS12, ALMS1, EPHA4, CNKSR1, PFDN6, PLCZ1, PALM2AKAP2, MCHR1, YEATS4, MAP3K4, NELL1, LFNG, GTF3C5, EPHA2, MAFA, NDUFAF8, CAPN9, FASTKD3, KRT10, DCBLD2, GHDC, DPEP3, ITPRIPL1, WRN, MAP2K3, ZDHHC11, OR7C2, LRRC49, BCL6B, TICRR, EP400, APRT, KLC4, VWDE, GYS2, ZNF324B, SIGLEC6, EFCAB6, CSPG4, LRRC40, AASDHPPT, SETMAR, RALY, ZNF384, DNAH6, GSDME, SH3BP1, FOXR1, SHROOM1, SNED1, RAP2C, BARX2, GBP6, GNLY, ADM, IL31RA, ICAM3, KCNN3, ELF2, CORO1A, DSPP, CDA, RPTN, MAS1L, LIAS, UPP2, THBS2, MAPT, ALOX15, ARMCX4, OMG, KDM6B, PCSK9, DNAI1, CFAP251, SRRD, MYBPC3, HADHB, SLC25A28, RUBCNL, HELZ2, CPE, MAMDC4, NOB1, CNDP1, PCDH15, LTF, TGFBR2, GCKR, ABCG2, KRTAP5-8, FMR1, PHF2, DMBT1, PLK5, ZNF469, KAT6B, MAP2, LCE4A, C21orf58, HLA-DOA, EMILIN1, CACNA1A, TOGARAM2, MSH3, CUBN, PKD1, ALK, RTTN, MRPS34, AGAP3, OTOP3, ACAT2, TRRAP, KIF1A, TNS2, ARHGAP32, LONRF2, DGKQ, MYO15A, ADAMTSL2, LGALS9B, SLC47A2, NRN1L, MICAL3, ANK1, CDC42EP4, SREBF1, BTN2A1, RRBP1, DRC8, MGAT4B, MATN1, TRPA1, POU4F2, GOLGA8R, NAGLU, NDUFA13, NEK8, SACK1G, PDHA1, WFDC9, ZKSCAN3, TMEM37, CD34, MRPL42, HNRNPCL1, CDO1, MAML2, TEX44, CACNA1H, CDIN1, NDUFV3, PPP1R14A, OR51T1, PADI4, CD59, ZFYVE28, BLK, PAGE1, SPINK5, TRAK2, ANAPC2, BOC, PRKD3, PTPRF, EOLA1, PODXL, SHC2, LAMC1, DOCK8, KRTAP9-7, EDRF1, RNF212, SPATC1, KCNMA1, FAM78A, TRIM7, ZRANB1, KLHL31, CLIC2, HRCT1, ZUP1, DUSP8, CELA3B, GRIN3A, TCIRG1, FANCG, BZW1, MAPK8IP3, PTPRH, DMRTA2, TIRAP, MDH2, OLFML2A, PLEKHH2, SUN5, RBMXL3, ZNF274, KRI1, TRIM55, HEATR9, ROR2, PLEKHG5, PYCARD, CD48, CD209, ATP8B3, CDH23, FICD, ASXL3, SSBP2, CYLC1, CAND2, CST11, TXNDC2, ADAR, ABCA3, SLC26A9, CCAR1, LURAP1L, MAK16, CD33, KRTAP5-10, COL28A1, CDC42BPA, FGD2, MTO1, SIRPG, SPTBN1, RFT1, PLAC9, SMYD1, CD160, MEOX2, PIEZO1, SCARB1, GAB2, BMS1, ARL3, CCDC14, FCGRT, TFPT, BOD1L2, SRPK3, GAREM2, TTC23L, MGAM, TRAK1, TSLIG2, FKBP6, OR2T8, ARCN1, CACNA1B, SCMH1, RRP1, POC1A, TMPRSS11F, NCOA3, HLA-B, SHOX, MAGI1, DLGAP3, KMT2C, CRX, ARHGEF4, CDKL2, KLF14, DPY19L2, MUC7, NABP2, NID1, NLRP8, SLC18A1, STAU1, EVI5L, FOXE1, NPAS2, SCARF2, FOXD4, IFT122, SERPINH1, PCDH8, EMG1, POMGNT1, NOP53, DENND4B, HRNR, PLIN4, STPG3, MUC3A, FOXC1, OR4C5, INSR, CPLX2, OR1J2, KRT13, NT5C1B, MAVS, SLC24A4, VCX3B, SMPDL3B, DENND2B, RABL6, ZNF687, FAM216A, EPHX2, HSD17B1, ADGRB1, COL6A2, MARF1, PCDHB4, NETO1, MFRP, ALDH1L1, COG1, ANKLE2, FAM187A, FREM2, LRTM3, FAM47A, CAP1, RNF213, SLC34A3, DDR1, JMJD1C, CREB3L2, XIRP1, NDRG3, LILRA6, NRROS, PKDREJ, NTF4, ZFYVE9, OR8U1, PCK2, EPN1, PTDSS2, KLRF1, ROPN1L, NFS1, ADGRL3, EPPK1, TANC1, SKOR2, UBE2Q1, SPATA31E1, PHLPP1, NADK, ADAMTS8, XPC, MAP3K21, TBC1D23, MMP17, CARD9, VPS33B, DUSP3, EVI5, JPH3, PITRM1, NDUFA6, PCDHA2, BCORL1, FAM171B, RBAK, PEX6, CPSF3, CRB2, ALPP, ATP8B2, EXOC6, NOTCH4, PGM2, CYTIP, POLN, KCNK18, EVC, NTRK2, MAGEE1, VEZF1, SYN2, PPL, MAPK15, PYCR1, FAAP100, WRNIP1, HYDIN, NOP9, KDM4E, SEC16A, ATR, GIGYF1, AASDH, SAMD9, ZNF324, SRA1, TRIM66, NCKAP1, ERN1, MAPK8IP2, SCGB3A2, ZKSCAN7, FLG, ORM1, CGREF1, IGFN1, TBX21, IGFBP2, BCL2L12, ATAT1, KRTAP9-8, MEGF6, PREX1, DNAJC6, TYW3, GEMIN4, ZDHHC11B, ANKIB1, GLYATL3, TMEM218, PSPH, PCDH11Y, C4B, PPP1R37, KRAS, OMD, COL6A6, TSC22D2, ATXN3, PSEN2, ITGA3, PRB3, FBXO31, ADAMTSL1, STAT5A, AHNAK2, SCN4A, FOXD2, HNF1A, ZNF141, SPRED3, C1orf87, AGRN, PLIN2, XXYLT1, EIF2AK4, MSH6, EOMES, INO80E, FAT2, PGA3, RAI1, ADGRA2, FAM181B, FBXO4, TTLL3, MACF1, COMT, SRRM5, SORL1, FOXF2, LITAF, CCDC158, KCNA10, TMEM132E, MAGEF1, ZNF528, EPB41L5, H1-3, MUC4, LRRC32, POLR1G, CROCC, GPRIN2, SKIDA1, ACOXL, COL20A1, SCNN1A, UBTF, TMEM94, GPX1, ZNF831, EXOC7, PCDHGA10, REC8, CARD6, NAGA, FOXRED1, PPP1R15A, TRPM5, RAB11FIP4, UPK3B, CLCA2, HPSE, TRIM37, SULF1, MAGEC1, LMTK2, HLA-DRB5, POLRMT, HPS5, KIAA2013, DLST, MBTPS1, CCDC178, TRIP10, IDS, SYNE1, KIF13A, COL14A1, CPPED1, PIWIL3, BRICD5, ARPC3, OBP2A, ANKRD36C, KPNA7, RSF1, PSMG1, ZNF793, PLAUR, FUCA2, PNCK, FRK, STAT2, TLR6, GPR50, ZNF778, FRMD1, P2RY4, MUC2, TPTE, NOP16, DDHD1, HLA-C, VPS9D1, IL32, METTL17, PSORS1C2, MYG1, MEGF9, DEDD2, CEP290, ZFP2, HLA-DQB1, NOTCH1, EMX2, TAFA3, DLX6, NFKB1, ENPP7, SV2C, TREML2, OBSL1, ADAMTSL4, EPCIP, CTU2, ADAMTS13, DAPK1, RALYL, SH2D3C, MAP3K3, FLVCR2, ZNF66, KRABD5, SLC35B3, SDHAF3, HDLBP, ASAH1, RSPH10B2, ANK3, MUC19, UBQLN4, PSORS1C1, PARS2, SLAIN1, FRY, FHL1, NKD2, RANBP2, PPARGC1B, NUDT11, RERG, ABCA4, DST, CELSR1, MIB2, CFAP210, SSH2, EPHA6, TRPM2, OVOL2, NOXO1, PRAMEF22, PI4KA, PRMT9, AR, ZNF544, IL34, ARFGAP3, PSG9, DCAF7, PCOLCE2, CFAP43, TRAF3IP2, HSPBAP1, COL6A3, BRSK2, TEX15, MAGEC3, MACROD2, PER3, GOLGA2, MKNK2, SYNJ1, ANKRD33, LCE1E, EPOR, ORM2, RTL1, KCNJ12, RNF19B, POMGNT2, ABCC11, POU2F1, WIPF3, DNAH9, TMEM31, ASPSCR1, CFAP144, OR4C15, TP53BP2, NUP85, KYAT1, MROH2A, NEXMIF, PDE4DIP, ARSD, ENTREP1, FRMD4A, KLHL6, LRP2, FCGBP, ROCK1, CFHR5, AFAP1L2, SERINC2, DIXDC1, ANO8, KRT1, KCTD19, SERPINA12, HNRNPAB, BDP1, NFATC1, POLG, ID4, MCF2, ADGRG4, CFAP45, TNRC18, MRPL10, ZNF229, SLC17A8, RPL14, NADSYN1, OR1N2, ATXN2, TIMM23, KNL1, MC2R, DLEC1, MC1R, CAPN12, THSD7A, MYH2, POM121C, NBEAL1, PRR5, HDAC9, GPATCH4, NCOR2, NUP214, CCNQ, SSC5D, AKAP10, CD99, PKD1L3, NLGN2, BCHE, ROPN1B, PTPN14, TBXA2R, FYB2, OTOG, IGSF10, EME1, TTLL8, HSPBP1, PCNT, SKA3, ZBTB4, CFAP47, ARMH3, ZNF547, ZNF154, CELA3A, HMGA2, PADI3, SLC5A2, H3-3A, IMPA1, KRTAP10-6, C10orf53, INPP5A, PCLO, RBFA, CNTNAP2, MUC20, ADAM28, AUH, ZBED4, SAFB2, USP20, PABPC1, VSIG10, RAB5B, LDB3, TNFSF18, SRSF2, CLTCL1, CCDC50, COL6A5, ITGA7, TRIM68, ZNF638, STAU2, CCDC88B, MICA, FCRL3, FERD3L, GPSM1, CDHR2, PEDS1, COL27A1, LHCGR, MPRIP, ANKRD18B, RBM23, ATP6V0A4, AK2, VBP1, FMO1, CCDC61, GPRIN1, OBSCN, KRTAP9-6, FTSJ3, KMT5B, SPANXN2, CHST15, SOX30, ISX, HYCC1, HMGXB3, OR8J3, HMCN1, UNC93B1, CDHR5, PCDHA4, SCN10A, YY1AP1, SUOX, FAM50A, ZNF865, FHIP2B, YEATS2, DCP1B, CNOT1, CHPF2, ATG3, SECTM1, EPSTI1, ATXN1, PPP2R5A, PLD1, IMP3, KRTAP4-5, MROH7, ZFHX3, MED12, PILRB, CYFIP2, MYRFL, PIGT, POLR3B, GOLGA6L6, SCUBE2, G6PD, PCDHGA2, ATF5, ZNF765, SLC39A2, INCA1, LRRIQ4, FRAS1, SPICE1, BARD1, ABHD18, RBIS, COIL, USF3, SRGAP2, ATAD5, H4C12, MYL4, MPO, TNFAIP6, BRWD1, ATP4B, SYTL3, USP35, GOLGA6L2, ZFPM2, RNF126, KCNK6, PLXNA4, FKBP14, ZFR2, PCDHA8, TMCO4, PDHA2, CCDC39, OR5H6, ANXA11, PRNP, BBS2, CLEC18C, CLEC18A, TERB2, RBMXL1, EDEM1, EEF1D, TAS1R1, PRMT8, SAAL1, PCARE, ITGAM, MUC6, TMEM222, BRAT1, MVD, TSPYL1, MAP3K6, TMEM67, GNL3L, PPP4R3A, PNPLA6, PCSK5, ATF7IP2, KCNAB2, PRDM13, GREB1L, C10orf90, C15orf61, SIN3B, CCDC144A, ADGRF5, RGS9BP, KRT4, GXYLT2, TMT1B, SNRPC, OR10C1, ATAD3A, SUSD2, OR13C5, ATP5F1B, PIK3C2A, FAM170A, TEKT4, ECM1, PSAPL1, PXN, PRG4, PRSS48, FAAP20, RGS9, RYK, SVEP1, SLC27A2, UBR4, ABCG5, ZNF714, ACIN1, SLC25A41, ZMIZ2, ULK1, SAMHD1, ETV5, CHD3, NACA, COPZ2, NLRC5, PIPOX, CYP4B1, CCDC74B, KRT19, BCAP31, TIGD6, SYNGR1, RNPC3, KIAA0753, ETFB, TTBK2, KIAA1143, CHD8, POTEC, HTR3E, CARD10, VPS50, LILRA5, FCN2, MEFV, DNAH2, CHTF18, SYT8, SRRM4, SHROOM4, GNL2, CNTN5, MAML3, ICA1, TACC3, CLEC4F, TFR2, LLGL2, HEY2, TP53BP1, DCHS2, SUN1, TOP6BL, UBL3, PCDH12, ATG4D, RNF31, DPP6, ACAD11, TBC1D9B, CCL23, IFRD1, TCEAL6, CYP2A6, CLCNKB, COL9A3, MYH11, GRXCR1, NUTM2F, MESP1, TBCK, PELP1, GDPD5, ATN1, SLC12A8, PCED1A, WNT2B, AMN, SLC47A1, ESRRA, GRM6, BCKDHA, MEX3D, OXCT2, CCDC171, IK, KCNQ2, RIMS2, KRTAP9-1, KMT2B, NDUFS2, PIK3CD, SH3BGR, ANKRD11, MELTF, IQCK, NOX4, MKRN1, DNAH3, CELSR3, ZNF2, RFX2, ZNF527, OPRM1, OR2G3, PLPBP, MRPL23, TAF3, CDR2, DENND4A, HLA-DRB1, HLA-DQB2, MUC21, EXOSC6, CCDC180, CCDC40, PYGM, ADRA2B, ELF1, RP1L1, PDE6C, HOMEZ, CCDC92, LAMA2, DNAH7, SCEL, ABCA10, CLSTN1, DDX31, PCSK6, C8orf74, DPY19L4, PCNX4, PLEKHG4B, ADRB1, PTPRR, KIF16B, CAMKK2, TMEM229A, CBX4, EN1, TSHZ1, UNC5C, NUDT14, ASH2L, PDE11A, SH2D7, ZSWIM6, PLXNA2, CEND1, BABAM2, TENM4, SNX29, KBTBD11, SMIM5, PRR27, ZSCAN20, UGT2B10, ACSM6, RPRD1A, ERFE, CFAP74, TBC1D25, CARMIL2, ST14, UBA7, SLCO6A1, MMP9, POU4F1, NAAA, LHX1, ZNF516, PLEKHG1, RTKN2, TIMM13, ASMTL, SPANXN1, NGEF, SLC9D1, CERS1, TTN, BCL2L11, TNS3, RFX1, LPIN2, ANKRD30A, B3GNT4, RPSA2, GGN, COG5, AMOT, MTMR2, C1QTNF3, KRTAP5-7, MCM3AP, VSIG4, ALOX15B, SP100, XYLT2, SLC43A2, SAA2, ATM, MYRF, ARHGAP23, CCR5, MANEA, CPEB2, ZNF598, IL9R, HSH2D, ZDHHC5, KLRC2, FRMPD1, MICAL2, SCIN, MND1, TRIM5, CBLN3, UNC79, TNKS, H1-4, TCHH, MUC5B, ITGA6, KCNT1, SETD1B, MADCAM1, TEN1, LCE1F, FMNL2, NCKAP5, FGF13, ADD3, INPP5F, PLCH2, ZNF235, CPS1, MINDY2, TAF1L, SPAG1, OLFM1, PKP4, IZUMO3, IQGAP1, GAB4, MSTN, PRX, NR1H2, LMO7, NKAIN2, S1PR3, ZBTB40, ASCL1, NT5C, SPEN, GAS2L2
